Source: Rummagene, which extracts columns of genes from supplementary tables. Genes are given as human symbols even where the study used another organism, and not in the table's order.

Genes (7): IL6, EXTL1, GAPDH, DIO2, SYTL5, ERP27, STXBP6
Column: 41065_2025_500_MOESM1_ESM.docx-0-Gene

Paper: PMC12261744
